Paper: PMC6544217
Source: Rummagene, which extracts columns of genes from supplementary tables. Genes are given as human symbols even where the study used another organism, and not in the table's order.

Column: pone.0216793.s003.docx-0-Gene_ID; pone.0216793.s003.docx-0-Associated_Gene_Name
Caption: A list of all differentially expressed probes between A2 and A3 is presented in **S3 Table**  List of differentially expressed genes in A2 vs A1 and A2 vs A3 comparisons.All probes that reached adj. p. value < 0.05 cut-off value. ILMN ID–Illumina probe ID, logFC–log Fold Change, AveExpr–average probe expression value, P.Value–p value, adj.P.Val–p value adjusted for multiple testing.(DOCX)  Click here for additional data file
Genes (37): ACSM2B, ALDH1A1, AOC1, ATP6V1G1, AUH, BACH1, C1R, CLCN5, CLTRN, CXCL14, CXCL5, CYS1, ETFDH, FRMD3, GBA3, GLB1L2, HAO2, IGF2BP3, IL6, KIDINS220, MAP7, MYOZ1, NAT8, NPR3, PAX2, PDZK1, PLPP3, PTAR1, PTPRH, RCAN1, RUSC2, SHISA4, SLC22A2, SLC5A10, TADA2B, TMEM171, TRMT10B

Column: pone.0216793.s004.docx-0-Gene_symbol
Caption: of 58 down-regulated and 101 up-regulated probes with |logFoldChange| > |1.5| is presented in **S4 Table**  List of differentially expressed genes in A3 vs A1 comparison.All probes that reached adj. p. value < 0.05 and logFC > 1.5 cut-off values. ILMN ID–Illumina probe ID, logFC–log Fold Change, AveExpr–average probe expression value, P.Value–p value, adj.P.Val–p value adjusted for multiple testing.(DOCX)  Click here for additional data file
Genes (140): ACE2, ACSM2B, ADA, AGMAT, AIF1L, AKR7A3, ALDH4A1, ALDH8A1, ALDOB, ANGPTL3, AOC1, APLP1, AQP1, AQP7, AQP9, ASPG, B3GALT5, BBOX1, CA4, CCL20, CDHR2, CFH, CGN, CIT, CLTRN, COL1A1, COMP, CPA4, CTHRC1, CYP1B1, CYP2J2, CYS1, DDC, DHDH, EFNA5, EHHADH, EMX2, ESPN, EYA1, FABP3, FABP7, FAP, FBP1, FDCSP, FLRT3, FOXA2, FREM2, FTCD, FUT6, FXYD2, GALNT9, GATM, GBA3, GFPT2, GLYAT, GNAS, GPRC5A, GPT, GXYLT2, HAO2, HLF, IGF2BP3, IGFBP1, IL6, KHK, LAIR2, LAMP5, LIF, LOX, LRP2, LRRC19, MAP7, MAP7D2, MAPT, MARVELD3, MDK, MIOX, MLLT11, MMP9, MT3, MYL3, NAT8, NCAM1, NPR3, OGDHL, PAX2, PDGFRL, PHYHIPL, PITX2, PKHD1, PKLR, PLA2G2A, PLTP, POSTN, PPARGC1A, PRAME, PTGER3, PTHLH, RAB3IP, RARRES1, RCAN2, RERGL, RRM2, RUNDC3B, SCGN, SERPINA3, SFRP4, SLC16A12, SLC17A3, SLC22A12, SLC22A2, SLC22A6, SLC22A8, SLC26A9, SLC28A1, SLC2A2, SLC39A5, SLC3A1, SLC4A4, SLC5A1, SLC5A10, SLC5A12, SLC7A9, SLCO4C1, STEAP3, STK32B, TINAG, TMEM145, TMEM171, TRIB3, TRPM3, TSPAN7, TTLL6, TUBB3, UBE2C, UGT2A3, USP2, VIPR1, WDR72, WFDC3
